Source: Rummagene, which extracts columns of genes from supplementary tables. Genes are given as human symbols even where the study used another organism, and not in the table's order.

Genes (364): ABCC3, ACAT2, ACOX2, ACTA2, ADAM17, AGR2, AKR1C3, AKR1C4, ALDH2, ALOX5AP, ALYREF, AMT, ANKRA2, ANLN, ARFGAP3, ASF1B, ASGR1, ASPM, ASS1, ATF3, ATP5MF, ATP6V0A1, ATP6V0E2, ATP9A, AURKA, AURKB, BARD1, BCL6, BCLAF1, BEX2, BIRC5, BLVRB, BRI3BP, BUB1, CAV1, CBX2, CCL20, CCN2, CCNA2, CCNB1, CCNB1IP1, CCNB2, CCNE2, CCNF, CD68, CDC20, CDC25A, CDC25B, CDC25C, CDC45, CDCA2, CDCA3, CDCA8, CDKN1A, CDKN3, CDT1, CEBPB, CEBPD, CEBPG, CENPA, CENPE, CENPF, CENPM, CEP55, CEP78, CHAF1B, CHMP1B, CHST7, CLDN1, CLDN7, CLIP4, CNPY2, COL4A1, COLGALT1, CSF2, CSF3, CTBS, CTPS1, CTSC, CXCL1, CXCL2, CXCL8, CYFIP2, CYP4B1, DBI, DCK, DDIT3, DDIT4, DDX46, DHCR24, DHRS7, DLGAP5, DNAJB2, DNAJB9, DNAJC9, DONSON, DSCC1, DSN1, DUSP10, DUSP28, DUSP5, DUT, DYNC2I2, DYNC2LI1, E2F2, EFHD2, ENC1, ENG, ERRFI1, EXO1, F2RL1, FAM111A, FASN, FBXL13, FBXO32, FBXO5, FEN1, FERMT3, FOXM1, FRMD6, FTH1, GABARAPL1, GADD45A, GDF15, GFPT1, GGCX, GGH, GINS2, GK, GMNN, GOLM1, GTSE1, H2AZ1, H2BC12, H4C3, HADH, HELLS, HERPUD1, HJURP, HLA-B, HMGCR, HMGCS1, HMMR, HNRNPAB, HOXD1, HSP90B1, HSPA1B, HSPA5, ICMT, ID1, ID3, IDI1, IER3, IFFO1, IFI16, IFI44, IFIT1, IFIT2, IFIT3, IGFBP4, IL13RA2, IL1B, IL24, IL32, IL6, IRAK2, IRS1, ISG20, KIAA2013, KIF11, KIF15, KIF20A, KIF22, KIF2C, KIF4A, KLF6, KLF9, KRT80, KYNU, LAMC2, LARP6, LDHA, LFNG, LIG1, LRR1, LRRC49, LY96, MAD2L1, MAFF, MAP1B, MATK, MCM10, MCM2, MCM3, MCM4, MCM5, MCM7, MMP1, MPP4, MT1E, MT1F, MT1G, MT1H, MT1X, MVP, MXD1, NAMPT, NCAPD2, NCAPD3, NCAPG, NCF2, NDC80, NEIL3, NEK2, NFIL3, NFKBIZ, NMU, NOP56, NR2F2, NSMAF, NUDT1, NUF2, NUSAP1, OIP5, OSCAR, OSGIN1, P2RX4, P4HA2, PABPC1L, PANX2, PAQR4, PBK, PCNA, PDXP, PGAM1, PGAM4, PHF19, PIGQ, PIMREG, PIR, PKMYT1, PLA2G4A, PLAC8, PLK4, PLOD3, PLXNA2, POC1A, POLA1, POLA2, POLE2, POLR2L, POLR3K, PPP1R15A, PRAG1, PRC1, PSME3, PSRC1, PTGS2, PTPRR, PXMP2, RACGAP1, RAD51AP1, RANBP1, RBCK1, RBM14, RCAN1, RDH11, RFC5, RGS17, RHOB, RILPL1, RINL, RIOK3, RNF145, RPA1, RPS6KA2, RRM2, S100P, SAC3D1, SACK1D, SAT1, SCG5, SDSL, SERPINB2, SERTAD4, SGK1, SHMT1, SIVA1, SKP2, SLC25A24, SLC25A3, SLC25A37, SLC2A3, SLFN5, SMC4, SOD2, SOX9, SPC24, SPC25, SPDL1, SPRY1, SQSTM1, SRSF3, SRSF7, SRXN1, STIL, STMN1, SUN3, SUV39H1, TACC3, TAF1D, TAX1BP3, TFDP1, TGIF1, TGM2, TGOLN2, THBS1, TINF2, TIPARP, TK1, TM4SF19, TMBIM1, TMEM144, TMEM165, TMEM205, TMEM97, TMPO, TOP2A, TPX2, TRA2B, TRAF3IP2, TRIB3, TRIML2, TRIP13, TTK, TUBA1A, TUBB, TUBB4B, TXNIP, TXNRD1, TYMS, UBE2C, UCN, UHRF1, UNG, UPP1, USP36, WIPI1, YJU2B, YPEL5, ZBTB43, ZC3H12A, ZC3H12C, ZCCHC7, ZFAND2A, ZFP36, ZNF207, ZNF277, ZNF419, ZNF581, ZNF697, ZSCAN18, ZSWIM4, ZWINT
Column: 42003_2022_3413_MOESM4_ESM.xlsx-Table_1-Unnamed_1
Caption: Gene Expression Omnibus, accession number GSE161911. Unprocessed blots can be found in Supplementary Figs. 13–**2**  Supplementary Data 2

Paper: PMC9130234
